Paper: PMC9402887
Source: Rummagene, which extracts columns of genes from supplementary tables. Genes are given as human symbols even where the study used another organism, and not in the table's order.

Column: DataSheet1.docx-0-Antibody
Caption: Click here for additional data file
Genes (7): CCL17 CD163 CD274 CD68 FUT4 PAX5 TNFRSF8
